Paper: PMC8222381 (part 2 of 2)
Source: Rummagene, which extracts columns of genes from supplementary tables. Genes are given as human symbols even where the study used another organism, and not in the table's order.

Column: 41467_2021_23995_MOESM4_ESM.xlsx-Supplementary_Data_1-Unnamed_31
Caption: Supplementary Data 1–10
Genes (75): SERPINB10 CRISP2 GPR84 TCN1 CEBPE PGLYRP1 S100A12 DEFA4 ATP8B4 CHI3L1 ABCA13 ARG1 MGAM SLPI ADGRG3 RNASE3 KLF5 MS4A3 IL18RAP BPI CLEC5A VNN1 HP MMP8 C3AR1 P2RY13 OLFM4 TFF3 OLR1 PROK2 MMP9 GJB6 RETN LCN2 NKG7 NLRC4 FOLR3 PLBD1 CHIT1 FPR1 CDA FGF13 AZU1 CLC CEACAM21 CAMP FCN1 CAPN3 CRISP3 RGL4 CLEC4D CEACAM8 BMX HK3 CFP FPR2 CEACAM1 PADI4 CEACAM6 MNDA ORM1 CD177 LTF S100A9 CCDC125 MCEMP1 RNASE2 S100P CYP4F3 ANKRD22 BST1 ANXA3 VSTM1 FCAR FAR2

Column: 41467_2021_23995_MOESM4_ESM.xlsx-Supplementary_Data_1-Unnamed_32
Caption: Supplementary Data 1–10
Genes (68): CLEC5A PRG3 HEMGN BPI MMP8 CEBPE AZU1 PRAM1 PRG2 OLFM4 PTH2R RGL4 SLC28A3 ATP8B4 PRTN3 CEACAM8 CTSG PROK2 ELANE SLC22A15 MPO RETN IGLL1 LTF DEFA4 NKG7 SMIM24 LCN2 RNASE3 CLEC11A SUCNR1 SLC22A16 CAMP PCOLCE2 CRISP3 CPA3 TARP SLPI HBM AHSP MNDA PGLYRP1 ANXA3 FUT4 CEACAM6 CST7 HBD GGTA1 BEX1 DEFB1 CYP4F3 CLC VSTM1 HBB S100P EPB42 MYB MS4A3 PIWIL4 DYNLT5 SERPINB10 RGCC ABCA13 KBTBD11 TCN1 RNASE2 CA1 GPR160

Column: 41467_2021_23995_MOESM4_ESM.xlsx-Supplementary_Data_1-Unnamed_33
Caption: Supplementary Data 1–10
Genes (67): NRGN ZNF185 ANKRD55 PPBP PROS1 MMRN1 H2AC6 H3C10 LGALSL EFHC2 CLEC1B GNG11 GNAZ RAB27B ARHGAP6 PRKAR2B ENKUR GCOM1 MAP3K7CL SELP XK CAVIN2 TMEM140 CD160 ABLIM3 CX3CR1 PF4V1 ELOVL7 SLC35D3 ACSBG1 SPX CD226 TRIM58 HGD CCL5 ERV3-1 FGFBP2 PF4 H2BC21 PTGS1 ALOX12 AKAP19 SH3BGRL2 RGS18 FAM81B GP6 FRMD3 BEND2 SLC24A3 EGF EHD3 TNFSF4 GMPR GUCY1B1 GGTA1 TRAPPC3L F13A1 P2RY12 GRB14 SEC14L5 GUCY1A1 ITGB3 PIP5KL1 PLAAT1 H2AC11 TUBB1 KLRF1

Column: 41467_2021_23995_MOESM4_ESM.xlsx-Supplementary_Data_1-Unnamed_34
Caption: Supplementary Data 1–10
Genes (72): LEP OLR1 TMEM176B FCGR2A C5AR1 CD14 CCL20 PTGS2 COXFA4L3 S100A12 CPVL TNFAIP6 ASGR2 BCL2A1 EGR3 LILRA3 SLC16A6 CXCL3 AGT PID1 TNFRSF1B OLIG1 MS4A14 TNFSF15 TLR2 TREM1 AQP9 FGR PLAUR CD1D CXCL1 EREG SLC16A10 APOBEC3A MAP3K7CL ITGAX TMEM158 SLC7A11 NOD2 HLA-DQA1 FPR3 CCR1 MAP3K8 TKTL1 CD163 CLEC7A HPSE S100A9 CXCL5 FPR1 MAFB LILRB2 CLEC5A PPBP FCN1 CFP MS4A7 TMEM170B LGALS2 IL1A CCRL2 DENND4B HCAR3 IL1B CCL4 HMOX1 MPEG1 TNF VCAN PLA2G7 SERPINB2 CX3CR1

Column: 41467_2021_23995_MOESM4_ESM.xlsx-Supplementary_Data_1-Unnamed_35
Caption: Supplementary Data 1–10
Genes (71): SLC7A7 TLR2 MAFB GIMAP1 S100A8 LST1 VNN1 CLEC7A JAML SLC46A2 RTN1 LY86 RBP7 TREM1 VNN2 AGT HCK PILRA OLIG1 DUSP1 PROK2 CACNA2D3 FCN1 CALHM6 NOD2 LILRB2 LRRK2 MS4A7 FCGR2A CD14 HCAR3 CFD CX3CR1 AOAH RGS18 VCAN HPSE S100A9 CLEC4A ASGR1 MNDA AIF1 FPR2 SIRPB1 FGL2 CSF3R MS4A14 APOBEC3A S100A12 P2RY13 RNASE2 CFP PLBD1 CLEC4D FGR CPVL CCR2 CD1D LGALS2 ASGR2 LILRA1 TYROBP GAPT FPR1 CD36 CD163 MS4A6A MPEG1 TLR8 CLEC4E CD300LF

Column: 41467_2021_23995_MOESM4_ESM.xlsx-Supplementary_Data_1-Unnamed_36
Caption: Supplementary Data 1–10
Genes (73): FCER1G CDKN1C LRRC25 C1QA FGL2 MS4A14 APOBEC3A FFAR2 TNFRSF1B MPEG1 CSF1R NR4A2 ADGRE3 STX11 CALHM6 HK3 CD101 LILRA1 HSPA6 KLRF1 AGT FCN1 MS4A7 CD244 CDC20 CX3CR1 FGR ADGRE2 ICAM4 PILRA OLIG1 CXCL10 C9orf72 TYROBP LILRB2 FAM110A BATF3 HCK GCH1 KLF4 CEBPA MS4A4A IRAK3 CXCR2 LILRA3 CFP TYMP C5AR1 LST1 LILRA5 TCF7L2 CYRIA SECTM1 RGS18 HCAR3 CD300LF P2RY13 BCL2A1 ADGRE1 FCGR2A CLEC7A TLR8 SH2D1B SLC7A7 TPPP3 LRRK2 HMOX1 FCGR3B SIGLEC10 AIF1 SPI1 MAFB CFD

Column: 41467_2021_23995_MOESM4_ESM.xlsx-Supplementary_Data_1-Unnamed_37
Caption: Supplementary Data 1–10
Genes (73): SUCNR1 LILRB4 NDP SLAMF8 FGR CD1B MREG FCGR2B TMEM255A GPNMB CCL22 FPR3 SLC38A6 IL17RB TREM2 TFEC CNIH3 FABP4 EGR2 PPARG LPL HSD11B1 PLA2G7 DCSTAMP APOC1 QPCT HLA-DQA1 SLAMF7 SLC26A11 LAMP3 ACP5 CES1 CCL18 ALOX15 CLEC10A RARRES1 F13A1 MS4A4A COXFA4L3 ORM1 IGSF6 SULT1C2 TMEM176B CHIT1 TMEM273 CYP27A1 MMP9 HTRA4 CCL13 CD74 SLC29A3 RAMP1 DNASE1L3 AQP9 FCER2 NR1H3 HS3ST2 A2M CCRL2 CD274 CAMP SLC47A1 JAKMIP2 SPP1 APOE ITGAX MS4A7 GM2A ADAMDEC1 NCF2 CHI3L1 FBP1 GGTA1

Column: 41467_2021_23995_MOESM4_ESM.xlsx-Supplementary_Data_1-Unnamed_38
Caption: Supplementary Data 1–10
Genes (70): SPON2 KMO MMP7 CD84 NCEH1 BCL2A1 CHIT1 MSR1 COXFA4L3 ACP5 AQP9 C1QB COL8A2 CD1B MREG SLAMF7 LPL SUCNR1 FABP4 HTRA4 CCRL2 C1QC EGR2 IGSF6 RNF128 MMP12 IL1RN ADAMDEC1 GPC4 TFRC CCL22 GPX3 SLAMF8 TREM2 OLR1 KCNJ1 PLA2G7 APOC1 CRABP2 SLC38A6 APOE SLC15A3 NR1H3 MITF MMP9 HPGD GPR34 SLC28A3 HPGDS CYP27A1 HK3 FBP1 NCAPH GPAT2 GM2A DNASE2B GALNT12 GPNMB CNIH3 C1QA CHI3L1 SPP1 DCSTAMP NPL PTPRO SDC2 CYP27B1 ATP6V0D2 A2M CPM

Column: 41467_2021_23995_MOESM4_ESM.xlsx-Supplementary_Data_1-Unnamed_39
Caption: Supplementary Data 1–10
Genes (73): SLAMF7 CYP27B1 SLC28A3 SIGLEC15 RARRES1 CCR1 C3 GJB2 CTSK MMP9 IGSF6 GM2A C1QA TMEM255A CPM DCSTAMP CYBB HTRA4 SLC29A3 BHLHE41 SPP1 KYNU VSIG4 CHIT1 CYP27A1 CD14 MMP12 TIE1 TMEM176B FBP1 A2M CXCL16 COXFA4L3 IL1RN CCRL2 NCF2 C5AR1 HSD11B1 CNIH3 C1QC CHI3L1 GPC4 CLEC5A SLC15A3 NR1H3 C1QB LILRB4 CD74 ACP5 GREM1 MITF PLA2G7 CD84 LPL EGR2 MREG LGALS2 FGR TFEC HK3 COL8A2 FPR3 TREM2 ADAMDEC1 SLAMF8 APOC1 IL4I1 BPI MMP7 CCL22 GPNMB VNN1 NCEH1

Column: 41467_2021_23995_MOESM4_ESM.xlsx-Supplementary_Data_1-Unnamed_40
Caption: Supplementary Data 1–10
Genes (72): MS4A14 ELOVL7 RBP4 SERPINB2 CLEC5A CD163 FBP1 TREM1 MS4A7 PLA2G7 COXFA4L3 MITF DNASE2B SUCNR1 VSIG4 CCL23 CCL20 KMO C5AR1 TCHH SLC47A1 FPR3 MSR1 GPNMB ACP5 CCL4 IL1B AGT ADAMDEC1 IL1A CXCL3 SLAMF8 C1QC LPL OLR1 HTRA4 CES1 CRTAM IFI27 TNFAIP6 SERPING1 MS4A4A APOC1 PAQR5 C1QB C1QA FABP4 ADGRE3 KYNU CCRL2 AOC3 MCEMP1 CCL18 RSAD2 MT1M AQP9 DCSTAMP CXCL5 TNIP3 CXCL1 CXCL16 TMEM255A CYP27A1 PCOLCE2 DENND4B INHBA ADTRP MARCO PPARG CTSL CEACAM8 NR1H3

Column: 41467_2021_23995_MOESM4_ESM.xlsx-Supplementary_Data_1-Unnamed_41
Caption: Supplementary Data 1–10
Genes (79): CTSZ CD1A ITGAM TREM2 SLC38A6 CLEC4A CD86 CCR1 HMOX1 MAOA CCL18 GPNMB COXFA4L3 FBP1 LILRB4 C1QB FCGR2B CXCL16 C1QC FCGR2C FGL2 AQP9 GALNT12 F13A1 ADORA3 TMEM51 LAMP3 ACP5 SUCNR1 GPX3 RAMP1 CCL22 A2M CCL13 IL1R2 C1QA CLEC4G PTPRO FPR3 MS4A6A GGTA1 CD74 IL4I1 CCL8 CD1C DNASE1L3 FABP3 FOXQ1 MMP12 CSF1R CCL17 CCL23 ALOX15 HS3ST2 HSPA6 PLA2G7 SLAMF8 HSD11B1 EGR2 TMEM273 FCER1A MAFB CCL26 CD1B RNASE1 TMEM176B MS4A4A FCER2 CXCR2 CCR5 CD1E QPCT SULF2 CH25H TREM1 CLIC2 SPP1 DCANP1 CLEC10A

Column: 41467_2021_23995_MOESM4_ESM.xlsx-Supplementary_Data_1-Unnamed_42
Caption: Supplementary Data 1–10
Genes (75): HLA-DPA1 LILRB4 MAOA MMP12 ALOX15 CD1C HCK CXCR2 CD209 TMEM255A CD86 CLEC7A CCL17 NCF2 CCL22 ACP5 CCR5 TREM2 EGR2 FGL2 GALNT12 SULF2 CD1B CLEC4A A2M C1QB SLC27A3 OLR1 CD1A GPNMB F13A1 CLEC4G CARD9 FBP1 DCSTAMP SPP1 QPCT CCR1 PLA2G7 CCR2 CYP1B1 GGTA1 SUCNR1 CH25H TMEM273 TFEC IGSF6 CD74 FOXQ1 CCL13 MS4A6A BATF3 CALCRL CLIC2 ITGAM FCER2 C1QC SLC38A6 FPR3 CISH AHRR CD1E SNAI3 IL1R2 CLEC10A FCGR2B NRROS CEBPA ARRDC4 SLAMF8 CSF1R IL1R1 PTPRO CD226 TM6SF1

Column: 41467_2021_23995_MOESM4_ESM.xlsx-Supplementary_Data_1-Unnamed_43
Caption: Supplementary Data 1–10
Genes (66): BTLA CLIC3 MCOLN2 CCDC186 CBFA2T3 DNASE1L3 GAPT GPR183 FLT3 H2AC8 H2BC21 NLRP7 INSM1 JAML PAPLN CCDC183 TNFRSF17 FOSB PTGDS NIBAN3 SPIB IL3RA AREG ITM2C PLD4 ERN1 GUCY1A1 RASD1 ABHD15 SERPINF1 IRF7 CXCR3 RUBCNL BLNK CUX2 RGS1 P2RY14 TCL1A JCHAIN GZMB CCDC50 TLR7 MPEG1 NME8 LAMP5 LILRA4 SIDT1 TOX2 PACSIN1 MED26 SCN9A CCR2 MS4A6A CLEC4C SLC35F3 CSF2RB DUSP5 DCANP1 SMPD3 IRF8 RNASE6 PHEX IL18R1 TSPAN13 COL24A1 IFI44L

Column: 41467_2021_23995_MOESM4_ESM.xlsx-Supplementary_Data_1-Unnamed_44
Caption: Supplementary Data 1–10
Genes (70): EPHB1 GUCY1A1 GZMB FLT3 KRT5 CLIC3 IL18R1 NIBAN3 JAML TLR7 IL3RA CCDC183 LAMP5 CCR3 MPEG1 SIDT1 MED26 CUX2 RIMS3 PACSIN1 ITM2C PLD4 CLC SYCP2L SERPINF1 DCANP1 CLEC4C ABHD15 SMPD3 HLA-DQB1 SCN9A CXCR3 NME8 RNASE6 TSPAN13 MCOLN2 TCF4 COL24A1 ERN1 CBFA2T3 RASD1 CCR2 PPM1J CCDC50 SLC35F3 PTGDS PAPLN CPA3 SPNS3 LILRA4 IRF7 PHEX DNASE1L3 JCHAIN GPR183 BLNK IRF8 KCNK17 MS4A6A PNOC TCL1A SPIB CYP46A1 CSF2RB FCER1A NLRP7 GAPT P2RY14 RUBCNL ALDH8A1

Column: 41467_2021_23995_MOESM4_ESM.xlsx-Supplementary_Data_1-Unnamed_45
Caption: Supplementary Data 1–10
Genes (68): CCR3 PI3 CSF3R TET2 KCNJ2 HAL IL1R2 ITGAX AQP9 DENND4B MNDA CLEC7A PLXNC1 TNFRSF10C IFIT2 HYCC2 NPL FCGR3B TREM1 DPEP2 NCF4 S100A12 FPR1 CMTM2 CXCR1 ADGRE2 HBB MME C5AR1 VNN2 FCGR2A PELI1 APOBEC3A FPR2 PROK2 HCAR3 NFE2 CXCR2 KCNJ15 TLR8 ADGRG3 MAK IGSF6 ADGRE3 FCGR2C SIRPB1 MXD1 MGAM KRT23 HSPA6 FFAR2 TLR1 AGT PTGS2 CLEC4E STEAP4 CYP4F3 CREB5 DGAT2 NPW RGS18 P2RY13 BTNL8 TLR2 LRRK2 FBXL13 S100P CPPED1

Column: 41467_2021_23995_MOESM4_ESM.xlsx-Supplementary_Data_1-Unnamed_46
Caption: Supplementary Data 1–10
Genes (70): MNDA CMTM2 PPBP PGLYRP1 MGAM RUBCNL TRIB1 PROK2 VNN2 PTGS2 PLAUR IL1R2 BCL2A1 BTNL8 PRSS33 CREB5 TUBB1 IGSF6 G0S2 AQP9 S100P LRRK2 RSAD2 CLC APOBEC3A TMEM71 RGL4 RGS18 ADGRE2 STEAP4 IFIT2 PI3 CXCR2 FPR1 KRT23 DGAT2 CXCL1 MXD1 TLR8 HCAR3 PHOSPHO1 FFAR2 FCGR3B ADGRG3 CSF3R NR4A2 FCGR2A FCGR2C TMCC3 IL18RAP CPPED1 TLR2 C5AR1 TNFRSF10C CYP4F3 CCR3 TLR1 PF4 PLXNC1 FPR2 GJB6 S100A12 AGT P2RY13 PDE4B EGR3 TREM1 TNFAIP6 ADGRE3 CASS4

Column: 41467_2021_23995_MOESM4_ESM.xlsx-Supplementary_Data_1-Unnamed_47
Caption: Supplementary Data 1–10
Genes (63): NELL2 GIMAP7 EPHX2 CD2 SIRPG TRAF3IP3 CAMK4 LCK CD96 IL32 EVL RASGRP1 LEF1 FHIT IPCEF1 GIMAP2 SKAP1 CD7 ETS1 GPRASP1 THEMIS ITK TXK CYLD LDLRAP1 NOG CD6 GIMAP1 LRRN3 CD247 TCF7 TRAT1 DGKA IL7R CD3D SYTL1 TESPA1 FLT3LG NLRC3 GIMAP5 CD3G PIK3IP1 OXNAD1 PTPRCAP CCR7 BCL11B TBC1D10C FCMR PVRIG MAL ZAP70 GIMAP6 NCOR2 SPOCK2 PCED1B TRABD2A BACH2 ADTRP CD3E UBASH3A SATB1 GPR171 CD27

Column: 41467_2021_23995_MOESM4_ESM.xlsx-Supplementary_Data_1-Unnamed_48
Caption: Supplementary Data 1–10
Genes (64): TCF7 IPCEF1 SKAP1 CXorf65 PTPRCAP MAL CD96 RASGRP1 GIMAP6 CRIP1 CD7 PVRIG TNFAIP3 ZFP36L2 UBASH3A GZMA CD6 FBXL16 CD5 P2RY8 ICOS CCR7 NELL2 SIRPG TESPA1 KLRB1 CD69 SYTL1 IL7R TXK GATA3 IL2RB ITK TNFRSF25 IL32 AQP3 TRABD2A GPRIN3 SIGIRR BCL11B FLT3LG THEMIS CD247 GIMAP7 TBC1D10C CD3E ZAP70 FCMR TRAF3IP3 GPR171 SPOCK2 CD3D CD27 NLRC3 GZMK CYLD CD2 TRAT1 IL2RG CAMK4 NCOR2 CD3G LCK GIMAP1

Column: 41467_2021_23995_MOESM4_ESM.xlsx-Supplementary_Data_1-Unnamed_49
Caption: Supplementary Data 1–10
Genes (64): INPP4B SYTL1 CD28 ETS1 TBC1D10C CRIP1 IL2RB IL32 GIMAP1 CD27 TCF7 TXK ZAP70 LTB NCOR2 IPCEF1 TRAT1 ZNF831 CD3G GPR171 FLT3LG GATA3 ITM2A CD3D CD247 SPOCK2 RASGRP1 LCK ICOS TRAF3IP3 GIMAP7 ITK CD2 IL7R CD96 KLRB1 GIMAP5 SIRPG PTPRCAP GZMK FCMR NLRC3 IL6R UBASH3A MAL CD69 THEMIS CD6 SKAP1 CCR7 CD7 PVRIG FBXL16 CD3E CYLD TNFRSF25 TESPA1 TRABD2A PASK PYHIN1 CD5 GIMAP6 BCL11B DGKA

Column: 41467_2021_23995_MOESM4_ESM.xlsx-Supplementary_Data_1-Unnamed_50
Caption: Supplementary Data 1–10
Genes (66): PTGER2 TBC1D10C FCMR ITK INPP4B PVRIG GIMAP7 FBXL16 IL7R CD96 CCR7 FLT3LG ZAP70 CCR6 GZMK GIMAP6 CRIP1 CD3D CD7 MAL NCOR2 CD3G PYHIN1 ITM2A MAP4K1 GIMAP4 TRABD2A BCL11B TARP GZMA CCR2 CD3E UBASH3A CD6 PTPRCAP SYTL1 TNFRSF25 CCL5 SLAMF1 CD247 KLRB1 SPOCK2 CD69 PRF1 GPR171 GIMAP5 IL32 ST6GALNAC1 SAMD3 TC2N RASGRP1 IL2RG SKAP1 CD5 LCK SIRPG IL2RB NLRC3 THEMIS GIMAP1 CD27 TRAT1 LTB GATA3 MYBL1 CD2

Column: 41467_2021_23995_MOESM4_ESM.xlsx-Supplementary_Data_1-Unnamed_51
Caption: Supplementary Data 1–10
Genes (61): SYTL2 TRAT1 MPZL3 CCL4 CREM GZMB P2RY10 SH2D1A KLRG1 ITM2A CD2 KLRC3 GZMH KLRB1 GPR171 RUNX3 GNLY PLAAT4 ERMN CD3G NR4A2 CD69 NCOR2 REL RORA FGFBP2 GNG2 KLRC4 KLRK1 GZMA PMAIP1 S1PR1 ITK CTSW TNFAIP3 SAMSN1 TENT5C PPP1R16B ST8SIA1 IFNG XCL1 KLRD1 TARP NKG7 STAT4 CD8A SPOCK2 CST7 CD8B ICOS IL2RB OASL CCL20 CD3D EOMES GZMK SLA2 CCL5 H2AC8 RGS1 BCL11B

Column: 41467_2021_23995_MOESM4_ESM.xlsx-Supplementary_Data_1-Unnamed_52
Caption: Supplementary Data 1–10
Genes (64): CCL4 THEMIS XCL1 HCST LCK PRF1 TCF7 SH2D1A CST7 SLAMF6 TARP NELL2 TIGIT GZMH POTEM NCR3 SIRPG GPR171 KLRF1 KLRG1 CD8A CXCR6 FCRL3 KLRB1 CD160 CRTAM KLRK1 GIMAP6 CX3CR1 CCR7 GIMAP5 IL7R ITK RASGRP1 NKG7 GIMAP7 GZMB GZMA SKAP1 GIMAP4 PLAAT4 CLEC2D GNLY CD8B LRRN3 CD3D KLRC4 CD2 MS4A1 KLRD1 PVRIG STAT4 SAMD3 TRAT1 BCL11B OXNAD1 TXK FGFBP2 NCOR2 CCL5 CTSW IL32 CD3G GZMK

Column: 41467_2021_23995_MOESM4_ESM.xlsx-Supplementary_Data_1-Unnamed_53
Caption: Supplementary Data 1–10
Genes (63): GIMAP5 FYB1 TXK OXNAD1 SAMD3 ITK CCR2 TNFSF10 GIMAP7 S100A12 TRAT1 CD40LG S100A8 CD52 LPAR6 CD4 SIRPG RASGRP1 CD27 NCOR2 LGALS2 CX3CR1 CLEC2D CCL5 SH2D1A CRIP1 BCL11B ITM2A SELL MAL KLRG1 GIMAP4 TARP LRRN3 STAT4 CD2 POTEM GPR171 SKAP1 GNLY CD28 LCK TCF7 KLRB1 GIMAP2 THEMIS CD3D LYZ IL32 PLAAT4 LEF1 FHIT GIMAP6 GPR183 IL7R SLAMF1 CCR7 FCER1G GZMA CD3G PVRIG IPCEF1 GZMK

Column: 41467_2021_23995_MOESM4_ESM.xlsx-Supplementary_Data_1-Unnamed_54
Caption: Supplementary Data 1–10
Genes (57): H4C5 PRKCH PASK CD3D KLRC4 CLEC2D CD2 AKAP9 RCAN3 ITPKB BACH2 SPOCK2 SACK1F STAT4 HERC1 RHOH ZEB1 WHAMM NELL2 CD8A CYTIP DDX50 ZNF331 CD3G SF1 CD69 BCL11B COA1 PLAAT4 ERMN NCOR2 GNLY NKTR CCL5 CD8B MGAT4A SSBP1 GIMAP7 OXNAD1 ITK TXK IL7R P2RY10 S1PR1 H2AC8 ABTB3 SCML1 CCR7 GPRASP1 CXorf65 CAMK4 LRRN3 FLT3LG KLRK1 BEX5 SH2D1A TSPYL2

Column: 41467_2021_23995_MOESM4_ESM.xlsx-Supplementary_Data_1-Unnamed_55
Caption: Supplementary Data 1–10
Genes (61): CD69 S1PR1 NR4A2 CD28 CST7 IL2RB TRAT1 NCOR2 PASK CCL5 STAT4 SH2D1A CD3D ICOS ITM2A EPHA4 KLRK1 ITK TNFAIP3 CCR7 SPOCK2 MPZL3 GZMK PPP1R16B GPR183 NKG7 GNLY KLRC4 ABTB3 CREM ERMN CD8B XCL1 CTSW PLAAT4 TENT5C NELL2 SAMSN1 EOMES GNG2 ZNF331 RORA CLEC2D CD2 RUNX3 RASGRP1 RGS1 P2RY10 ABCG1 CD8A KLRD1 TARP SF1 KLRB1 IFNG BCL11B ST8SIA1 GPR171 OASL CD3G TSPYL2

Column: 41467_2021_23995_MOESM4_ESM.xlsx-Supplementary_Data_1-Unnamed_56
Caption: Supplementary Data 1–10
Genes (71): LAG3 ZBED2 LCK TARP KLRB1 KLRK1 IL18RAP HPGD CISH PVRIG ASB2 GRAP2 CCL5 ENPEP THEMIS EGFL6 GBP5 MAL IL17RB PRF1 SKAP1 GZMB TC2N RASGRP1 DPP4 IL2RB KLRG1 CST7 CD247 IFNG GIMAP6 CTSW KLRD1 SLAMF7 FGFBP2 CD2 GNLY EOMES SAMD3 CD3D JAKMIP1 CD3E CCL4 GZMK LTB KLRC3 TBX21 SH2D1A IL32 GZMH SLC27A2 CD226 PYHIN1 CD96 CXCR6 LTA NCR3 STAT4 CCR2 UBASH3A SH2D2A XCL1 CCR5 IL12RB2 TRAT1 GZMA GPR171 NKG7 IL2RA FASLG ITK

Column: 41467_2021_23995_MOESM4_ESM.xlsx-Supplementary_Data_1-Unnamed_57
Caption: Supplementary Data 1–10
Genes (57): CD19 PNOC BTLA DEFA4 TLR10 FCRL1 OLFM4 P2RY14 CR2 CD72 RUBCNL S100A12 LTF CAMP FCMR BLNK JCHAIN AZU1 DNTT ABCB4 IGLL1 SPIB CD79A FCGR2B VPREB3 CEACAM8 FCRLA CRISP3 BLK PAX5 GPR18 MMP8 POU2AF1 BPI CD22 STAP1 NIBAN3 HLA-DQB1 CCR6 LCN2 CPNE5 FCER2 TCN1 HLA-DOB PGLYRP1 CD180 TCL1A PLEKHA2 BANK1 FCRL3 MS4A1 CD200 HLA-DRB4 GAPT P2RX5 SCN3A FCRL2

Column: 41467_2021_23995_MOESM4_ESM.xlsx-Supplementary_Data_1-Unnamed_58
Caption: Supplementary Data 1–10
Genes (48): FCRL1 POU2AF1 CD52 FCRL3 JCHAIN P2RY14 BANK1 RNASE6 FCRLA CD200 SLAMF6 STAP1 NCR3 TNFRSF17 CCR6 P2RY10 TLR10 HLA-DQA1 GPR183 GNLY LY86 POTEM CCR7 CD37 SPIB ADAM28 VPREB3 AIM2 FCER2 GAPT BLNK CD79A TMEM156 PPBP MS4A1 TCL1A PAX5 PNOC BTLA P2RX5 CD72 FCRL2 HLA-DOB PLAC8 GPR18 RUBCNL ZNF595 FCGR2B

Column: 41467_2021_23995_MOESM4_ESM.xlsx-Supplementary_Data_1-Unnamed_59
Caption: Supplementary Data 1–10
Genes (56): NLRC3 KLHL6 JCHAIN GPR18 HLA-DOB NPW CD180 BIK SEL1L3 IKZF3 NEIL1 CD79A TNFRSF17 MYBL1 SUGCT FCRL3 MCOLN2 FCRL1 STAP1 SERPINA9 P2RY12 CD72 TCL1A CPNE5 GCSAM CD22 SYBU PAX5 CXCL13 FDCSP RUBCNL CD19 CD27 RASGRP3 PNOC AICDA MS4A1 POU2AF1 CR2 VPREB3 RHOH FCRL2 EML6 BACH2 KBTBD8 EBF1 NLRP4 RGS13 AIM2 CD38 FCRLA VNN2 IRAG2 BLNK TLR10 P2RX5

Column: 41467_2021_23995_MOESM4_ESM.xlsx-Supplementary_Data_1-Unnamed_60
Caption: Supplementary Data 1–10
Genes (57): ABCB4 FCMR PNOC MEF2C CCR6 SP140 GPR18 FCRLA PAX5 ZBED2 IRAG2 RGS13 ZCCHC7 CD83 EGR3 FCER2 BCL11A FCRL4 CHI3L2 CEPT1 CD1D POU2AF1 FCRL2 CD79A BACH2 FDCSP TLR10 BLNK BLK CD180 FCRL5 NLRC3 CD72 P2RX5 FCRL3 CD1C STAP1 RUBCNL BTLA IKZF3 MS4A1 HLA-DOB CD19 FCRL1 FCGR2B HLA-DQA1 TNFRSF17 BANK1 TCL1A HLA-DQB1 NIBAN3 CD22 CR2 RHOH LPAR5 VPREB3 PARP15

Column: 41467_2021_23995_MOESM4_ESM.xlsx-Supplementary_Data_1-Unnamed_61
Caption: Supplementary Data 1–10
Genes (58): FCRL5 IL7 CD22 STAP1 FCGR2B FCRL4 IKZF3 TLR10 POU2AF1 FDCSP CHI3L2 CD72 BANK1 CXCL13 CD53 JCHAIN CD79A LPAR5 VPREB3 FCRL1 FCRL3 MS4A1 PNOC CCR6 CR2 HLA-DOB GPR34 ZBED2 PKHD1L1 AIM2 CPNE5 FCRL2 SPIB CD1C P2RY12 CR1 IRAG2 RHOH CD19 SP140 BLNK BLK CD180 GPR18 RGS13 PAX5 AICDA P2RX5 FCMR FCRLA EBF1 GPR82 RUBCNL NLRC3 LY86 CD27 TNFRSF17 PPP1R16B
